Paper: PMC9775446
Source: Rummagene, which extracts columns of genes from supplementary tables. Genes are given as human symbols even where the study used another organism, and not in the table's order.

Column: biomolecules-12-01786.nxml--Gene
Caption: Qiagen, Venlo, The Netherlands [47]. The forward and reverse primer sequences are shown in **Table 1**  List of real-time qPCR primers used in this studyE-CadherinVimentin (VIM)SNAILMMP-2MMP-9MMP-14Heparanase (HPSE)GAPDH
Genes (5): MMP14, SNAI1, MMP2, MMP9, GAPDH
